Paper: PMC6751206
Source: Rummagene, which extracts columns of genes from supplementary tables. Genes are given as human symbols even where the study used another organism, and not in the table's order.

Column: 41419_2019_1892_MOESM2_ESM.xlsx-Sheet1-CtBP1_CtBP2_ANOVA
Caption: Previous studies have shown that patient breast cancer samples that co-express high levels of LSD**1**  Supplementary Table 1
Genes (777): MRGPRX2, RPLP2, HSPA5, DBH, SLC34A1, STK40, GDF10, ZSCAN30, DGKG, CCIN, GRIK2, LENG1, CACNA1H, RHEX, GPR137C, SYT16, AK1, ANKRD42, SLC25A43, SMAP2, DAW1, CD53, MBNL1, FAM86B2, ARAP2, EIF4E3, JAML, RPLP1, KLF16, YIF1B, CYP2R1, NPAS3, EXOC3L2, S100PBP, SLC1A5, CACNG2, PCDH19, ARID1A, KLRG1, CLIC5, INMT, THRAP3, FCRLA, MRPS2, ACTN4, MROH9, VPS11, MED27, PPY, ADPRH, ATP5MG, MFSD11, PRKCH, SARDH, EDNRB, SIRT4, TNR, PIK3CG, GARIN6, PARP3, DIP2C, RASSF1, NKAPD1, JAK1, ADGRL4, HTR6, TNPO2, CFP, MTO1, ELP6, ADH6, FAM124B, PIM2, ZSCAN26, PIK3C3, GABPB1, CABP1, SMU1, CD4, TUSC1, ICAM2, CFAP68, TSGA13, SLC6A3, USP45, SH2B2, GNLY, DYSF, SLC30A3, ESM1, RPS6KA1, SPACA6, BLOC1S2, TXNDC11, AKAP5, CSN1S1, PROK1, APOL3, ZNF829, SLAMF7, PFKL, KLF11, TMEM107, GABRD, CFAP97D1, KLRC3, CD79A, ZNF80, TASL, IQUB, UBE4A, TRAPPC9, CD52, REM1, DCLK2, PPM1M, TMEM35B, SHISA5, CCZ1, ADGRE5, LRFN3, SEL1L3, DNASE1L3, ARIH1, GRAMD1A, C15orf61, NPC2, SYTL1, FERMT3, ZBTB14, BTK, CYB5B, ABCC5, CD40, TLCD5, CCDC28B, TSNARE1, LRRK1, XRN1, ZNF366, KLHL9, NR2C1, S1PR1, TLR10, CYTIP, ZNF684, ANKRD30B, TAS2R42, HABP2, SLC35D2, HNRNPH1, LYSMD2, RPP25L, CTSH, CLN6, AGPS, MRGPRE, NKX3-2, NPPA, SCN4A, SCARF1, SLC46A3, CTLA4, IL2RB, TAF8, MAL, SLCO2A1, BTN3A3, ZNG1A, PTPN22, STAMBPL1, CIITA, CCR10, TNFRSF1A, DRC8, NEURL1B, LCNL1, ACAP2, FAM156B, ZNF683, PCP4, EPB41, GOLGA8G, ZNF16, KIAA0513, PXK, SMTNL1, TXNIP, RASIP1, ATP1A4, SLC22A3, ARVCF, UBAC1, KRTAP5-2, CLEC10A, OXNAD1, SLX4, IL12B, TRPV2, WDR89, TMC6, ZC3HAV1, PRRC2A, HPCAL1, WIPI1, CXXC1, LDB3, ESAM, ZNF875, TOGARAM1, IRF4, SLCO1C1, EXOC8, TSHR, DEXI, NCR1, MAST1, PSD, RNASE6, MRPS11, FAT3, MS4A4A, CR1, IRAG2, TRIM45, ELP4, EPAS1, TIE1, CDCP1, PTPRQ, FAM194C, CD302, KIF19, ABHD15, ARHGAP15, PDE12, GPR37, P2RX5, RHOG, AGAP2, AJUBA, ZFHX2, SPMIP4, OAZ2, ISG20, FNDC3A, EFHD2, CTAGE8, PIP4K2A, FLI1, RAP1A, SCARA3, VMAC, ALKBH8, PITPNC1, DIS3L, SIRAL1, BCL2L15, DMAC2L, AGPAT1, DGKI, LHPP, DDX31, PCDHB16, TSLIG1, TXNDC12, DUT, SELENON, RXFP4, SLC75A1, GIN1, LRRC18, DOCK10, CDC25B, MCFD2, SGIP1, LSM10, ANKRD13C, GPR22, TSPOAP1, PMP22, ZNF284, ZMYM6, GRK2, FDX1, CPOX, DNAAF4, TUBGCP3, SCIMP, PLPP6, GHITM, FER1L5, MEX3C, CCN5, RAB20, COBLL1, TIPE1, PLEKHH3, EPHX3, CASP10, JMY, MYLIP, IL26, PTPN9, GDI1, GLRX, SLITRK4, GFRA2, CAPN9, LDLRAD4, PRB1, CCM2, CFAP74, CYTH2, ADA2, PLCG2, RAB8B, SPINK7, OR2B11, SCP2D1, TMEM273, GIMAP6, JADE1, DOCK8, VWF, SCG2, FHOD3, NR2F2, UTF1, CPA5, IFNAR2, TBC1D3B, FLACC1, PPP1R11, CTIF, LDLRAP1, PTGES2, TRIM21, VPS26B, ZNF358, ZNF607, ICAM3, DYM, TBC1D32, SULF2, AMIGO1, HELZ, ARHGAP25, CNKSR1, APLNR, PRKCB, TNFRSF17, C16orf54, KLRK1, FAM156A, ALKBH3, CD1D, PRICKLE1, EHD1, DYRK1A, CTNND2, RAB37, REPS2, RUBCNL, MCM9, KANK3, DTX1, RIOX1, TIMP1, CHST15, KLHL30, RALGDS, NGLY1, MYH7, IKZF1, GIPC1, GCM2, AQP3, VAV1, ENTPD1, LY9, KPTN, APOA5, LCP1, NEB, MSS51, LCN8, S1PR4, HOXC13, B2M, EPS15, RNASET2, CNTNAP4, CCL11, TTN, MED11, CXCR3, ESR2, CRAT, TSPAN32, ARHGAP11B, TBC1D10A, GTF2H4, FAM47E, DMPK, COX7A1, TMEM60, ELOVL4, SLC12A3, CBFA2T3, CCDC102B, GOLGA8F, CDR2L, TMEM243, CCDC32, CCDC69, FLT3, POU2F2, KRIT1, NT5C1B, CD38, CD163L1, TASOR, GPX1, ARHGAP39, TRPC4, TRAPPC10, COA7, PARD6G, TAF7L, RFXAP, CD180, CCL17, SCAMP2, DDX6, SUGP2, SLC7A10, ABI3, ZFYVE21, CD7, CPNE5, MOB3A, POU2AF1, PCGF5, CHMP7, WDFY4, BTN1A1, GIMAP7, KLHL36, RASA3, MORN4, UBASH3B, ISCU, SLAMF1, SH2D1A, SMIM43, LGMN, ARMC7, PDIA4, TMT1A, DLAT, ACCS, UCP2, CD3D, CHN1, PRKD1, CTSS, OSGIN1, APOL6, GATA6, IRF2, GTF2A1, TDRD15, PIGA, AGPAT2, PEF1, HCK, NT5C1A, EML4, GIMAP8, RAB40A, TCL1A, NSUN6, SDF4, CCL4, HSF5, CD274, RABGAP1L, FAM229B, TSKU, TEKT3, PDE6A, TOX2, ACOT13, C5orf52, TUBB4B, GAPT, PRDM1, SCML4, SMARCD2, MYO5B, APOBEC3C, ARHGEF10L, KLHL6, EDEM1, EBI3, NDUFAF2, CD74, LAMTOR3, PLSCR3, DMAP1, APOBEC3G, CTSE, MTFMT, RRBP1, ANKRD29, ANXA6, PMEL, IGFBP7, GTF2IRD1, LAT, SLC71A1, LRRC4B, C1R, GIMAP5, PCYT1A, INTS10, AAK1, TRIM34, FAM219B, BANK1, C6orf89, DENND2D, DEDD, BCL7A, RNF32, ARID3B, CRYZ, LRRC43, NOS3, ZDHHC18, CD48, GJA4, MTF1, CTXN1, PYM1, GPR174, PLVAP, MYCBP2, TLR5, OR2D2, PPP1R2, OR2T10, TLR8, PLAC8, MCUB, TIMD4, CSRNP2, OSGEPL1, TMIGD2, OTOP2, CYRIA, LCK, EMB, FNBP1, NR0B2, POTEC, AMOT, ITGA11, NDUFB11, AGO3, PIP5KL1, DCAF12L2, ITGB2, RNF8, HSD11B1L, TNFRSF1B, LGALS9B, ROBO4, SYF2, SH2D3C, EXOG, RBMXL1, MUC15, BORA, CSK, ADRB2, PLEK, SUPV3L1, CPVL, GRPR, NANS, OR13C8, PCYT2, MYO6, RASSF3, GSG1, APOBEC3F, P2RX1, TRIM5, PPIF, NALF1, PTGDS, LILRA4, TBC1D13, CDK9, ARHGEF7, STT3A, ADAMTS8, HPSE2, TESPA1, GIMAP1, IL15, KBTBD8, ACTR3C, PAXX, NRROS, C11orf21, NUGGC, CD247, TRAPPC3, C19orf38, HOGA1, SLC36A2, CLTB, FAM89A, CYP4F12, OR10A5, IGFLR1, TTC24, TMED5, WNT1, ZNF529, TMEM39B, ANKRD10, SEC14L1, FCRL3, ZFP41, ABCC9, WSCD2, CASP3, CCND3, MAX, GMFG, CATSPERQ, LCN10, SNAPC2, MYD88, SETX, TMLHE, BTLA, TMOD1, FZD2, GZMK, DEF6, VSIR, PPP3CB, RAC2, TMEM232, EHD4, GEN1, TXK, MUC20, CXCL9, HCLS1, PYHIN1, ARHGAP17, SLC9A2, RP2, KIAA1328, ANXA11, VOPP1, SRSF2, RUNDC3B, PIK3C2B, LPXN, DCANP1, MAGEB17, MPEG1, ARID5B, LIG4, UNC93B1, REEP4, B3GNT8, ZNF248, WDR1, LGALS3BP, B4GALNT4, ZFP30, MEF2C, GIMAP4, RELCH, PDE8A, ANAPC16, RFPL1, GNA14, ATP9B, CASP8, CARS2, CEPT1, VPS36, SEC14L6, IRF8, JAK3, INPP5B, ICOS, FCAMR, DPEP2, CCL19, SDF2L1, RAB28, LPIN1, TARP, CALCRL, PDCD1, ANKRD34C, PTPN6, WNT9A, MFNG, CYB561D2, GDF7, COL21A1, HERC4, FBXO4, IFIT1B, SOD3, IKZF2, PML, CCDC196, CCM2L, WASHC4, CFAP410, ZNF709, RTP5, ALDH2, PNN, ANO3, HYAL2, FLVCR2, STAB2, CCDC141, FBXW5, ENG, SLC30A4, ZNF852, ZNFX1, ZC3H10, CALML4, TENT5C, NFKB1, SIGLEC11, TAPBPL, PTGDR, ARHGAP19, FUNDC1, CREM, TXN2, NPIPB11, SYK, IKZF3, DENND5B, ADAMTS16, CARD16, ACAT1, SRRM1, RHOBTB2, POGLUT1, CCR2, GIMAP2, TMEM231, GPR15, FCRL5, ABCB1, IFI27L2, ATM, PALMD, TMEM210

Column: 41419_2019_1892_MOESM2_ESM.xlsx-Sheet1-LSD1_ANOVA
Caption: Previous studies have shown that patient breast cancer samples that co-express high levels of LSD**1**  Supplementary Table 1
Genes (733): PARD3B, CNOT4, SEMA6A, PPP1R18, FNDC4, DYNC1LI2, MMP14, PRKAR2A, SESN3, MSL2, ZBTB48, CCDC180, FYRD1, IL33, CEMIP, GK5, RICTOR, ODAD4, C1QB, WLS, TMEM170B, GREM2, ITGAD, SLC18B1, BRD10, SIX1, CBX7, OTULINL, SPANXD, OLFM3, UBE4A, GRIP1, ZNF266, ARL17A, ATXN7, USP53, TTC39B, FAT2, RAB11FIP3, IL18BP, TMEM121, TSHR, METTL3, PRELID2, SLC25A37, VASN, DNAH1, TPBGL, PPARG, EFCAB14, SFXN3, MPEG1, RPSA2, NHLRC1, IPMK, SLC37A3, APP, SLC46A2, LMF2, IGFL2, MYBPH, CDK5RAP2, STAB1, CMTM4, ZNF70, PRRC2A, CNTNAP3B, PPP2R2C, OR5P2, BTBD8, HMX2, SDCBP2, FADS1, NLRP14, GIMAP2, HAPLN3, ARID5A, REV3L, FNDC1, ALX1, CDA, CCL13, NTM, SDC3, TFEB, RCAN1, FEM1C, KCNC4, SOD3, LRRC15, NKAPL, GIMAP8, SNTA1, OR8D1, SLPI, HOXC9, LSM12, MXRA5, TTLL6, DMAP1, DPY19L3, LMAN1L, HHEX, ARHGEF35, NAV1, PLPP4, ANKRD12, SHANK3, DNAAF9, VNN1, AMH, KIF21B, IRF5, ARHGEF10, COL11A1, ABCA10, EFCAB5, UTRN, SRSF11, ADCY4, OR2A7, ENTREP1, SRD5A3, RFX6, FLACC1, C1GALT1, PLCZ1, RGS4, ITIH3, BCL6, EP300, CTHRC1, DSPP, ADAT1, UBE2I, ARMCX4, BAAT, RPL41, CD302, EPHA4, CHRDL1, PGBD3, RBM25, TMT1A, ADAMTS3, EXOC4, PRSS54, ABTB1, PID1, DMRT1, CCDC152, COL10A1, GYPC, RNPC3, KCNJ2, TTLL5, ITGB4, LIN37, KRT74, CAND2, ABCB1, NRDE2, FAM120B, CDRT15, MTMR9, GRM7, SMIM3, HS3ST4, GRIN1, GDF15, C1QTNF6, ZNF217, BRINP1, ARID5B, PABIR1, PLSCR4, WDR37, MOB3C, KNDC1, PCDHA5, PALM3, PRDM12, CYP26A1, SLC6A1, DNAH17, SNX8, PRNP, CSF1R, CCDC127, CES3, FASTKD5, NSUN6, ZNFX1, APBA1, TBC1D22B, SFRP5, ABCA5, LOXL4, CEACAM5, RGS16, DRP2, MYH11, CCNL1, PXDC1, REM2, RASSF3, CUL9, EPYC, KCNAB3, RNF151, PDE1C, TCAF2, NAP1L2, RBPMS, ZNF83, MFSD1, IL17RD, FBLN7, NUTM2B, DNAJC24, PENK, SLC17A7, KLRC1, WASHC2C, ZNF335, INKA1, TRIP10, S100A3, HRH4, ZNF677, MKNK1, ZNF513, MSS51, NR1D1, SLC33A2, ZFR, SMARCA2, PM20D1, NBL1, GRAMD1B, WDTC1, TFIP11, ZNF224, HOXC4, GABPA, TMEM121B, HYCC1, ADGRD1, CLDN16, PTHLH, PTPRN, FRS3, SLC38A8, IL34, MLXIPL, SPATA6, PDE8B, TRABD2B, NGF, PIK3C2A, CD164L2, MS4A6A, B4GALNT4, KLC4, ANGPTL8, C2CD4A, CFI, COL5A1, CMKLR2, CTSA, TLE4, CHI3L1, RGP1, LUZP2, MYL7, FAM20A, RASIP1, CNTNAP3, TMEM120A, PLCG2, ZDHHC23, TRIM33, SPRY2, AZIN2, AREL1, PAMR1, INHBA, DOK2, ARHGEF5, ITGA11, ALX4, SCARA3, FNDC5, SASH1, ARFGAP1, BCORL1, CNPY3, MADCAM1, KRTAP12-1, LRGUK, DLL1, FAR2, CD200, TBX18, ZPBP, RPL7, MUSTN1, CFLAR, KRT15, SPPL2C, RAB31, ECRG4, IL4, GALT, SNX16, C10orf143, RSPO4, ZNF800, NUDT6, CD44, NTS, NPIPB5, KLHL29, POSTN, CD244, CACNA2D1, FADS2, ZNF799, RNF212, EPHX1, CMKLR1, RUNX2, RGN, NPIPB11, TRNP1, ZFP36L2, MMP13, THRB, RALGAPA2, PLPPR4, TCF7, COL5A2, QNG1, KISS1R, ITGA9, LACRT, KL, HERC1, FOLR1, NGFR, NME4, PLPP1, PTER, RSPH10B2, DPYSL2, STRIP1, LY96, RNF111, PLEKHF1, BTN1A1, DENND10, KRTAP5-6, CRIM1, PLEKHH2, DNAH2, ULK1, CATSPERB, PEX19, IGSF23, GRK5, TMEM47, HP, ANTXR1, MICAL2, P3H4, SGMS1, BBS2, ZNF506, CPLX3, ADAMTS12, ENTPD4, NPHP3, PHACTR4, SUPT7L, AMOTL2, TIMP3, PTK2B, PCDHA11, PCDH18, PCNX1, PCGF5, FIBIN, ARHGAP12, HCFC2, SCAF4, C1QA, METRN, SULF1, KIF26B, EDNRB, SPANXC, TSKS, HOXD12, KATNAL2, TFAP2C, CD59, PBX1, CSRNP3, RIPK1, PEPD, FZD2, RYR1, MINDY3, TGFBR2, STXBP3, KLRF1, GNAL, ARNT, HOXC5, NRIP1, LCN12, FGF2, HMX3, SYT2, MAN2C1, BICRAL, TESC, CLDN34, RNF180, SIK3, CLDN11, DEUP1, ARHGAP6, MANBAL, BTBD9, DDX4, ALDH1B1, FUOM, TRMT9B, SPOCD1, CASQ1, KRTAP12-4, CSF1, FHOD1, NLE1, PPIC, TMEM50B, PAG1, STK32C, NFATC1, ENO2, PPEF1, GNRH1, ABCA8, KBTBD12, KCNE4, NTMT2, PLEKHM3, TRIM35, PEAR1, SSUH2, INMT, FOXRED2, ANKRD34B, DRC4, CARD8, COL8A2, HOXC6, IL17RA, AUH, MMP11, MUC1, NINJ2, UBR2, DMP1, KLHL13, CUBN, NR3C2, SULT1C4, NUMB, PPARA, ANXA11, LTBP2, WNK1, RYR3, PROS1, PPP2CB, RASA4, MYOCD, NFATC2, NUP214, C10orf88, SNX21, CRB1, FRZB, PHF14, NCOA1, RHPN1, PPID, NMUR1, GFOD1, GON4L, LRRC39, MAP3K5, PRB1, LMO2, ATP1A4, PRPF18, POMT1, NIPSNAP3B, ABCA9, PRPF38B, SELENOP, PPWD1, SLC5A9, PLA2R1, SYNDIG1, UNC5B, S100A7A, PRB2, RAG2, SLC9A9, ZNF638, GBGT1, CR1, ERBB2, WBP2, SLC23A2, LILRB5, LRTM2, SNX19, FZD8, OR1J4, ADIPOR2, OVCH2, PPP2R3A, KMT2A, CUL7, SLC38A5, MNX1, SRCIN1, VIPR2, ELANE, BNIP5, EVA1C, PPP1R12B, RAET1G, CCND3, MAP9, ZNF600, LRFN5, COMP, GRAMD1C, NUAK1, SMIM24, CDS2, LMBRD2, KLHL4, SYNPO2, STRIP2, COL4A3, ZNF317, CERT1, CEPT1, FAM8A1, COL12A1, TARP, TSLP, TMT1B, INKA2, GZMM, TMEM139, NKAIN1, FLOT1, RNF185, DRAM2, DACT1, CRNN, HMBOX1, TBC1D15, MCPH1, PCDHA3, ZNF222, FOXO4, FRMD4B, CTRL, PCDHA4, FN1, CTRB2, PCDHA2, FOXA2, MAMDC2, NUTM1, ASIC1, INO80D, GFER, PDGFD, OR10A6, SPMIP3, TOE1, GNG4, AGAP9, ELN, OR6C2, PTPN14, HMGB4, EFEMP1, DNAJC22, FZD5, PCDHA12, KAZN, IL18, GGTA1, DPY19L2, PLCB1, STK38, CCDC50, TLR5, PRB4, GABRB3, ALOXE3, SFRP1, C10orf62, ANTKMT, ZMAT4, GPRIN2, FBLN5, C1QTNF3, POGLUT2, LXN, TOB2, MTO1, ABCC3, PALMD, CRYBG3, ASB3, PICALM, HNF1A, ZNF436, VSIR, FRAS1, TULP4, TANC2, ERCC6, ENOX1, RHBG, CCDC163, POLR3GL, ADGRV1, SPATA31G1, TINAGL1, H4C12, C3orf80, SCAPER, RTEL1, PPP1R13B, SCARA5, HS6ST2, HECTD3, EOGT, PDE1A, GALNT10, CYP2D7, PBXIP1, NEDD1, PGA5, CSMD2, GPC3, NPPC, PPM1H, FER, DUSP22, HTR3C, ATRIP, NFRKB, SLC49A4, ADAMTS8, LRRC14B, USP48, CCDC28B, RARRES1, LRRC2, PTN, EXOC6B, DEDD2, CNIH3, CSH2, MEOX2, CFAP263, MED27, TCN2, CTNNAL1, PRSS21, YPEL3, ACSS2, EEF1A2, IGFL3, COL14A1, TRPM5, ZBTB44, IL6R, SEPTIN4, NDST2, PRKCH, FEZF1, HIPK4, RERE, HYCC2, TMEM200B, ZC3H12A, SYNJ1, OR51M1, SPOCK1, DNAH3, RGS11, KIF26A, C5orf47, ZNF76, NEFL, SLC60A1, CCDC171, PFKFB4, RPH3A, GAL3ST3, ENTHD1, TDRD15, LPCAT1, YLPM1, TTBK2, TTC29, PCDHAC1, NBEAL1, CBY1

Column: 41419_2019_1892_MOESM2_ESM.xlsx-Sheet1-CtBP1_LSD1_ANOVA
Caption: Previous studies have shown that patient breast cancer samples that co-express high levels of LSD**1**  Supplementary Table 1
Genes (655): DDX20, TRIM33, TENM4, ZIC1, NKAIN1, TCN2, CNIH3, PPM1J, TBC1D3, OR2K2, SRSF11, PCF11, PAX9, ZNF672, SLC9C2, HAUS7, GTF2E2, SULT1C4, ZNF41, PLCD4, NCR3LG1, KCNC4, DNAH2, SRRT, TJAP1, VSIG1, TAF1A, INPP5J, SH2D1B, MSL2, ABCB7, VDR, OR2T33, RPP25L, MCAT, H4C14, PSMG4, ALG10, TBC1D3G, WFS1, AARS2, RPL39L, SLC9B1, LOC102724652, TBC1D3H, SEMA3E, RNF151, C2CD5, BTBD8, KCNAB3, PLA2G7, NAV1, GATA5, C1QBP, TMEM121, SMARCAD1, TBC1D3I, PDIA4, FAM227B, TFAP4, ARHGEF35, OR1J4, STOX1, PNMT, AGAP9, TYSND1, LRRC14B, ABCG8, TOB2, INPPL1, USP6, FSCN3, LRIG2, KHDC1, IL36R, B4GALNT4, FOXJ3, FASTKD5, TOE1, NPPB, ADD1, TBC1D22B, OR2T8, SOD3, OLA1, EPHA1, CRYZ, USF1, XKR8, CST1, CGREF1, JMJD4, SLPI, TRPM7, GPR143, ST8SIA5, ATP4B, DMRTC1B, KRTCAP3, OR8D1, LTBP2, CDYL2, IL25, WARS2, MAGEB4, ZNF239, PRMT2IP, B4GALT3, EFNA1, TBC1D19, MRPS35, LRRN3, TLCD5, ASTE1, PSMA8, HAPLN3, ZNF506, UVSSA, GABPB1, EP300, NPHP3, ABTB3, TCHHL1, NDP, TMEM200B, C1orf105, ADGRV1, MFAP5, MAP9, NT5C1B, NKX3-2, SPAG1, ARNT, TTI1, C22orf31, CCSAP, KHK, PARP16, CEACAM5, TENM3, PIK3R4, ARHGAP11B, KLHL42, DIS3L, SLC22A24, FAT3, AZIN2, UCP2, TMEM120A, ZBED11, DEDD2, DNAJB14, FUNDC1, CEP131, ESPNL, ANKRD2, LRRFIP2, SLC41A3, FUOM, C10orf143, RARRES1, PRH1, IQCC, EIF2B5, CCN5, NGF, NUDT14, NRGN, THOC5, CRYAA, PXT1, RGS11, ZNF608, INO80B, SHLD2, GABPB2, GLIPR1L2, LAMA5, ELK1, LYSMD2, MTERF1, PLAU, FZD5, EXOC8, CLPSL2, DUT, ALX1, SLC45A3, ZNF84, TFB1M, AUNIP, BEAN1, KDSR, APLNR, MTTP, ZMAT4, TMEM116, SPDYE6, ZNF488, ZBTB44, NCAPG2, BDNF, XYLB, DMRT1, ASPG, PGBD3, CITED4, FRS3, LTF, PHF14, SIX6, TPRA1, LPCAT1, RPL22L1, BRPF3, ASIC1, SLC22A10, FBXL5, TCF23, ST18, ATR, TTC9C, DMAC1, RAB6B, OR2L13, SNAP47, SLC24A5, ACSM2A, RBM10, BMF, POLR3A, LCORL, NAA60, RGS3, POLA1, PCP2, EPYC, KISS1R, KSR2, SMCO4, TBC1D3C, FCGR1A, SMTNL1, SGMS1, TAF5, OR11H4, NKRF, SRRM1, EXOSC10, TBC1D3F, TCAP, TSHR, SPINT4, RBMXL1, CDK5, DPH2, ZFX, CHI3L1, CENPQ, PPP1R3C, CDH2, SIX2, SUPT7L, LYSMD4, FNDC1, RFT1, LRRC15, SMIM45, PRELID2, CLPB, CYP17A1, COL11A1, H4C15, SYT2, DMP1, SFRP4, ZNF236, ANTXRL, EVPLL, TTF2, CALHM5, TLL1, FA2H, MYBPH, FAR2, PTPN3, PTPRF, TAF6, CUL7, SEPSECS, KLC4, ERBB2, GRB7, FMO3, BMAL1, TLR5, GJA5, XRN1, LYSMD1, PPIL2, MXRA5, OLR1, IFT140, UBE2I, MYEF2, IL18BP, CFHR4, MRPL55, NFYC, TMEM69, MLN, TTC13, SLC25A37, FEM1C, AKAP1, ANKRD46, GALNT10, KDM4D, BECN2, TTC39C, CASP8AP2, PCDH7, PCGF5, LRRIQ3, NOP14, ZNF644, VSTM5, SFXN3, TMEM54, RFESD, THPO, WIPI1, C9orf40, CPT2, SACK1F, EPHB3, PPM1E, BMPR1A, GUCY2C, ZPBP, HSD3B7, ZNF76, DNAAF1, ZC2HC1A, POLQ, CHCHD10, CYS1, MTO1, BUB3, C1orf94, TBC1D9, CCDC171, ISY1, NHERF4, SPRY3, CCDC134, ABHD3, TBC1D3L, GAL3ST3, EDIL3, PIGN, ACBD6, PCDH20, CMSS1, EPB41, NRIP1, TRIM58, ISLR2, MROH9, NHLRC4, SLC60A1, MRTFA, ATXN1, TOMM40L, EFCC1, U2SURP, LRRC49, EDNRB, DYSF, LRCH3, CSMD2, GTF3C6, DENND4A, NCAPH2, KCNE2, HTR7, PWWP3B, MMACHC, CORT, NSD2, LMX1A, CLDN23, C5AR1, TOPBP1, SCMH1, EIF2B3, FAM76B, MCM2, PCDHB11, ASH1L, CCDC127, TM7SF3, MLST8, SLC6A1, AS3MT, KLHL3, BCL2, TSC22D4, STAG1, EZR, TM6SF1, PALMD, NDUFB11, INTS3, MYO6, CAGE1, NCAM2, UBA5, DRC8, UNC13D, CAVIN1, WBP2NL, PPEF2, PPEF1, DHX15, ATXN7L1, KRABD4, COL10A1, GSPT1, KRTAP1-3, ARIH1, SPRYD3, FOLR1, DTX2, ACTR3B, UMPS, RHOB, GPRIN2, NUP214, PPP2R3A, LHX1, HPS4, NXPE2, AMOTL2, CHRM4, WDR73, ZNF691, MRPL36, DTL, TRMT10A, HOXD1, ZNF107, TPCN1, GALNT15, CCDC200, CASKIN1, OR13C8, TXN2, HDGFL3, TFPI2, STARD3, DNAJC22, S100PBP, ZNF319, KIAA0232, HDAC8, PPIF, AUH, RASAL1, CPSF4, FLT3, NR0B1, ENPP1, HCFC1R1, TMEM247, H4C12, P3H4, RMND1, TBC1D3K, CLDND2, CATSPERH, CEP295, NXT2, TMEM44, GLYATL2, CNKSR1, MEAF6, TMT1B, NUP210L, EPHA3, ZNF695, NEFM, SLC25A10, RAB11FIP3, CCDC163, PLGLB2, BCL7C, ACTR3C, UBE3A, TMEM223, CLK2, NUAK1, FSD2, EMX2, LARP1B, KCNQ4, GH1, CEACAM3, PPP1R12B, CAND2, ADAMTS6, OR2W3, ITGA11, NRG2, SPART, FBXO43, POM121, TULP1, NAIP, PGAP3, SSUH2, CBLN1, PTPN20, ZNF891, CMKLR2, FOXC1, MPP2, ZMYM4, PPP2R2C, DNAH6, TRAF3IP2, WRNIP1, MYO1D, TTC29, CRELD2, GRP, FRY, LMF2, HIGD2B, FAM20A, CFAP184, NSUN6, C3orf80, C5orf34, ADGRG4, TIGD1, HERC4, RPS24, CEP72, COA6, FAM50B, METRN, FAM186B, PABPC4, SYCE3, SLC22A8, RNF212, PYGO2, GRK5, ARSK, KANSL3, PRIMPOL, FBXO15, MED14, ERICH2, KRT74, IMMP2L, ABCB10, IKZF4, GUCY1A2, ITGB4, MOB2, TYW1, RALGAPA2, FRRS1L, ERBB4, PLAAT1, RGS16, ARL17A, LIN9, CNTNAP3, ZMIZ1, NBL1, ADAM21, RFX8, ENO2, TMEM222, DCD, TBC1D14, ASPN, PPY, DMAP1, KPTN, PARG, IQCF1, RAB26, STXBP3, UBE2QL1, FNDC3B, PLXNC1, REM2, SCPEP1, ASCL5, DMRTC1, STRA8, CDK18, FOXRED2, MTFMT, RSPO1, LRP2BP, GALT, THNSL1, SLC7A11, CREM, CLCN2, SDC3, C2CD4A, KCNJ15, SLC36A2, DPF3, IGF1R, BORCS8, E4F1, TLCD3B, PPIH, TIMP3, KCNJ10, ZDHHC23, ZFR, MTF2, NID2, ARMC8, PHLPP1, CPAMD8, PPP1R13B, FAM222B, TBC1D3E, MNX1, DDHD2, ANKRD10, C2CD4B, SLC5A9, SEC22A, ARMCX4, COL8A2, ATP6V0D2, ENTREP3, ECHDC3, SMIM3, MPL, MBD4, RBM12B, ACAD9, CALML4, KIF19

Column: 41419_2019_1892_MOESM2_ESM.xlsx-Sheet1-Unnamed_16
Caption: Previous studies have shown that patient breast cancer samples that co-express high levels of LSD**1**  Supplementary Table 1
Genes (413): RAD51, STARD8, MYL6B, CHTF18, FLVCR1, PRDM5, COXFA4L2, FGF18, IMPA2, PLPBP, TRAF7, PPFIA4, TREML1, FBRS, PDHX, INHA, SLC36A3, TENT2, RNFT1, UPK3BL1, LENG9, ZNF585A, PRPSAP1, JCHAIN, NT5M, RAI14, ZNF37A, PRB3, LRCH1, ZNF98, OLFML1, TBX5, UBE2G2, RSL1D1, IGSF6, DDTL, KLF1, CCDC90B, SLITRK5, APIP, MBD5, NKTR, GPRASP3, SMYD5, NECAB1, CASP5, SLC17A4, ELK3, GRM4, ROBO3, SPATA31D1, CLPSL1, FAM234A, ABR, OVOL3, PNISR, MRM1, TSPYL5, XYLT1, ANO5, RDH16, CLEC14A, CBY2, PGF, RPL3, EML5, COQ8B, CCL3, ZDHHC8, FAM120C, MRPL28, THAP7, IFITM5, FEZ1, MFRP, SF3A1, VPS37C, RNPS1, SHC3, HCN2, ZFPM1, VN1R5, OR2M4, N4BP2L1, RHBDD3, FPR2, ZNF117, CISD1, LIMA1, MYRF, GRIP2, DBNDD2, COL4A4, PROSER3, MRTO4, TAF5L, SLC25A2, LOXL3, KCNA10, DPYD, NUBP2, SIRT3, SHE, TRPV3, NR5A1, ZNF365, FCER1A, SIGLEC15, GDAP1, TGFB3, HNRNPLL, ZNF605, HAGHL, FGF20, EPN1, SLC14A2, POLR3K, SLC7A14, CD1C, STIM2, BCL6B, HCRTR2, SLIT2, RHOJ, SRP19, MARVELD3, H2AC19, DOK3, MECOM, ARHGDIA, ZNF8, MAK, LRRC23, DUSP5, UTP25, PTGES, CEBPA, AOAH, CMTM3, TXLNA, HYAL3, CNOT3, SLC38A7, TNRC6B, FCSK, BRF2, PANK3, ZUP1, LCE5A, EPM2AIP1, SCN1B, H2AC18, DEFB134, ZNF57, OIT3, PLAC9, BCAN, TMEM184B, NEK2, DNAJA4, TAL1, DOCK4, GPR156, GBA3, VPREB1, PKHD1, SLC38A9, HES7, POLR2J2, FAT4, DDHD1, SUV39H1, GSG1L, SLC25A39, CASTOR1, NOXO1, PI16, TCEAL7, NUCB1, RPL28, MTG2, CENPN, SFTPA1, WASF1, PSG3, ZFP64, ZNF519, RAD54L, CAPN11, CAPN15, AIRIM, AMELX, TBCE, NME8, SMAD3, EGR1, TADA1, TBC1D12, AGER, PTCHD4, WWTR1, THBS4, ATP2B2, TRMT1L, FBN1, EVI2B, H1-6, SLC14A1, RPAP1, PPP1R3D, C21orf58, CLEC2L, DYNLT5, ADAM23, CCDC142, DCST2, CGN, SLX9, BAZ2B, SLC35F4, PAX2, RPF1, ISOC2, C4orf33, TSPYL4, EBF3, CNTN4, AMY2B, HGF, CLPS, ASH2L, GOLGA8A, HAP1, DPM3, MLANA, MTCP1, ZNF223, SSC4D, DDX17, NME3, GPR88, PGP, CCNH, SMAD9, SMG5, MRM2, DNASE1L2, METTL26, PHETA1, FCGRT, CYP20A1, PTGER4, ZNF273, COQ10A, BHLHE41, MRPS34, MICOS10, SLC23A3, SCGB1C1, ARF1, CLDN9, MMRN2, ZNF23, LDB2, HSF2BP, POF1B, RP9, BMP6, OR6S1, PDC, C1QTNF5, RRP1, FOS, SELENOK, RFNG, HEXIM2, TMUB1, ZEB2, SELENOM, EIF4EBP1, ALDH1A1, KIR2DS3, POLE, CCHCR1, NLRP3, BAG4, WDR47, ZSCAN12, FERD3L, ALK, MTX1, USF2, PKD1L3, FGD5, GMEB1, METTL27, ZIC4, STMN3, RNF167, ERF, AP2A2, IFIT1, OGFOD2, PAXIP1, TEK, OMG, CUL2, KLHL25, IGLL5, LSM7, CHRM5, C6orf163, NDUFAF6, ZP3, GPR4, PRMT6, LHFPL6, CADM3, PBK, ZNRF3, TRIM6, FZD4, VASH1, ARHGEF40, TMEM74B, MCRIP2, EBF1, CCDC78, TAF4, EPHA8, DLL4, RBMS2, TRIM42, TRAP1, CTPS2, OSM, SPDYE5, XKR9, EWSR1, NAT10, TARBP1, ACTMAP, SLC60A2, ADAT3, CDC25C, ATP8B4, FLRT1, SDK1, EIF4A2, COPZ2, ESRRB, RPS2, FANCL, IFNA16, GPR62, CSGALNACT1, NRP1, CMC1, ATXN7L3, C9orf43, PIWIL4, SLC38A3, ABCD4, POLR3H, PTCH2, H2BC26, PSEN2, ZNF853, MCTP1, C9orf153, PITPNM2, HP1BP3, GPR68, PRM3, BET1L, ZNF449, PANX3, PCGF2, KLC2, ABHD17C, KLF7, IL1A, SH3BGRL2, TBL2, SLC28A1, KIF18B, CMC2, PGPEP1L, HSD11B2, CUX1, C12orf57, DGCR6L, FMO4, OIP5, ZAR1, SPATA2, ZNF428, OR2D3, ESCO2, MEN1, DDAH1, POR, SELENBP1, EIF4ENIF1, PCSK5, CFAP47, LENEP, RCBTB2, DNAH14, GOLGA8B, RBPJL, OOSP1, TEDC2
